Paper: PMC3718780 (part 3 of 4)
Source: Rummagene, which extracts columns of genes from supplementary tables. Genes are given as human symbols even where the study used another organism, and not in the table's order.

Column: pone.0068415.s017.xlsx-Jurkat-Unnamed_31
Caption: , **Table S4**  The differentially expressed genes in the Illumina study. (XLSX)  Click here for additional data file
Genes (875): PTRH2, IL23A, ZC3H12A, VPS36, TAF7, CEBPG, ERP27, PPP2R2B, MAFG, MRPL57, ARL5A, CILK1, ARL5B, PNLDC1, GALNT4, SOX11, PLD6, IRX3, DBNDD1, ZCCHC8, CHST15, RDH14, MYLIP, AEN, TRAF2, GFM1, ZBTB34, C12orf43, ARHGEF16, TUBGCP5, HSPA4L, SHMT2, SMAD6, MRPS26, ZNF24, MT1G, RUNX3, POGK, GDF11, PDSS1, TPD52L2, RUNX1, NCOA7, MKNK2, LMO4, RCL1, AIFM1, TIMM21, GLIPR1, METRNL, PELO, ARL4A, GPATCH4, GAR1, TCTN1, PPP1R15A, ZMAT3, MVP, H2AX, HBEGF, ESS2, SGSH, ZBED5, TEX19, SPRED2, KDM5A, PCK2, SHANK3, DDIT3, AKIRIN1, RORA, DFFB, RRS1, FXR1, MAST3, FGD3, NIBAN1, TMEM97, TRIM68, VPS37B, NUDC, PTPRE, SLC15A4, SPATS2L, POU3F2, IL9R, DDX55, IDNK, MIDN, PPAN, PDE12, NFE2L3, DDX47, POLQ, NOTCH1, CEP20, HYAL2, CENPA, CCN1, CIPC, ATF3, CHD2, TSEN2, SNIP1, ELOA, NME3, DEDD2, CXCR4, MCL1, PFKM, TADA1, MRGBP, RNF144B, FOSB, CACNA1H, HSPH1, DRG1, DEF8, HRK, KLHL28, YWHAZ, MBNL2, P2RY11, PAK2, ZFP36, CCDC117, SACK1D, RAPGEFL1, USP36, TMEM177, PGGHG, TBPL1, GNL3, LRFN3, MACO1, MICAL1, ALKBH2, MAT2B, SNX8, BTG3, MALSU1, SOSTDC1, HINFP, ZSWIM4, CHTOP, JUN, B3GALT6, DAGLB, CCDC86, TMEM31, ZNF182, HMMR, PEX39, CHORDC1, PAX6, KLF2, FAM53C, RAET1G, DUSP8, CD2, FAT1, OSBPL5, ATP6V1G2, FRAT1, PSAT1, CNBP, COL1A1, TTF1, HIKESHI, PNO1, CCNB1IP1, PTGES3, ABHD3, RASGRP2, SAC3D1, DLAT, PLCH2, VANGL1, CYBC1, CDKN1A, RELB, EGR1, TRIB2, SCRIB, TIPARP, NPTN, CLK3, PALLD, FBXO8, TFB2M, CBX4, VPS37D, EXOSC4, FGFR3, EXOG, CTSD, AARS1, AHSA1, ST3GAL6, GET1, GRPEL2, KDM6A, MEPCE, TREML2, HSPA6, PSMD5, STX5, N4BP2L2, PHC2, MT1X, TM7SF3, SGSM3, CARS1, PDE4D, SOX4, KCNRG, CD1A, NAA25, CDS1, GRAMD4, KLF6, METTL25B, CRYGS, ZNF197, MARS2, FOXC1, ANKZF1, HBP1, SRSF1, PLOD3, OSER1, ACTR5, ULBP1, HNRNPA1, DHDH, GEMIN4, BEND4, TNPO3, PTPRC, NKTR, LEO1, DNAJB1, DNAJB2, BANP, TBC1D16, NUDT9, YPEL5, DNAJC3, GSE1, DNAJC27, NOPCHAP1, OPRL1, AMD1, WDR6, TLE4, SLC1A5, PAGR1, ENGASE, SLC9A1, MAK16, MYO1G, ZFYVE21, SPSB2, ZSWIM6, AMH, SLC25A12, BEX2, FBXO32, EMP3, HOXA6, FASTKD2, CHCHD4, SLC61A1, LTB, GRPEL1, LYAR, AP4B1, NONO, PMEPA1, MATCAP2, ANXA2, TPD52, PITPNM1, RPUSD2, BEX1, FJX1, CHD1, NXT1, STING1, BUD31, ZNF627, MT1F, PHF23, DDX23, ENTR1, MBP, TMEM185B, GCC1, MYCN, HSPA9, TCFL5, COLGALT2, KIF5B, STAT2, MAP1LC3B, ENDOD1, DUSP10, RPL28, EFEMP1, SLA, TIMM44, NAA15, CENPF, PFAS, UBA7, PUDP, CSRNP2, ULK1, PHC3, STIP1, ENTPD4, IL18BP, PLOD1, DDIT4, SDE2, CD1E, CLASP1, CSRP1, CELSR3, BRIX1, ATPSCKMT, PHF14, GIMAP5, HNRNPAB, ARHGEF10, ADSS2, S100A10, CHMP1B, ISCA1, MAP6D1, HSD17B7, SLC30A2, DNAJB9, HERPUD1, JMJD1C, ENSA, PSPH, UBQLN2, HERC4, ATP2C1, SLC7A5, SERPINH1, SCYL2, RIOK1, MTCH1, GRWD1, VWCE, SLC7A11, ZFAND3, AKR1C3, TMEM86B, CEPT1, MMACHC, FOXO3, SUV39H1, GPN1, CDC25B, TBL1X, GABARAPL1, BCL11B, CASP7, IRX5, UBE2Q1, ANKFY1, APPBP2, ACTA1, EFNB2, PRCC, C2orf42, ZNF408, IMP3, PAN2, SLCO3A1, SLC2A1, RASAL3, TMEM131L, PTPN6, GFOD2, RLIG1, NOP2, DPH2, DRC2, ZNF576, DUSP5, HNRNPM, CCDC127, NFKBIZ, TNFRSF8, BCL6, FEM1A, ZMIZ1, SERTAD1, THNSL1, CYP2R1, IQCB1, KLHL25, PRNP, CYFIP1, SPRY4, CHST7, STK40, DYNC1LI2, MT1E, ITPRIPL1, PPM1H, WDR37, GADD45B, INSIG1, CTH, SPG21, PRKDC, CSRP2, HSPB1, ADM2, GPR180, LRRC61, ZNF394, CBY1, ETS2, SH2B3, NOL6, CD69, BAG3, CCDC28A, PKMYT1, GTPBP4, NOL11, JADE2, VMP1, NSUN2, ZNF512B, MCUR1, TRIM38, PPRC1, RDH13, HSP90AA1, CKS2, RPUSD1, PRIM2, PIK3R1, SLC40A1, SARAF, ICAM3, DDX31, ZNF16, BIRC3, BSDC1, ODAD4, PARP12, ALDH3B2, FBXO11, DGCR2, HNRNPDL, UBALD2, CAND2, CLDN12, CD1D, NRROS, CIAO1, CKAP2, PLEKHA3, NKIRAS1, DRC4, PTP4A2, NANP, RGS16, PGAM5, POU4F1, PUS7, AK2, RANGAP1, TXNIP, MXD1, RYBP, TIGD5, EIF5, TMEM70, ZNF763, PARVG, SC5D, ZSCAN26, TSHZ1, CHFR, HMGCS1, OSGIN1, UBE2G2, DOK2, SLC30A1, SLC25A3, MCU, GNG4, TAX1BP1, ASTE1, STK17B, SGK1, ITGA4, PYM1, SLCO4A1, RIMS3, ITPRIP, OGT, LYSMD2, TMEM154, OGFR, GCLM, DENND5A, CD3G, FBXO46, HSPA5, POLR1G, VRK3, CABCOCO1, NOC3L, HAGHL, HYCC2, EARS2, LGALS8, MAFF, TNFRSF1A, NIFK, NPL, CTRL, IARS1, CXCR3, SNX3, MAPK1, E2F5, DIS3L, PHAX, MTHFD2, GIMAP7, ZYX, SNRK, ZMYND19, TRIM36, FAM149A, RPL10L, SAT1, NKG7, EVPL, PMAIP1, TSPYL2, ZNF275, BRAT1, MRPL18, ZNF564, MT1A, ISG20, RHBDL1, VAMP8, NSF, ILF3, GPANK1, PI4K2B, DPY19L1, DHX33, DBP, PRMT2IP, FAM13A, HEATR3, CHIC2, TNFRSF10B, NKX3-1, GPBP1, ARK2C, MASTL, HSPE1, ZKSCAN4, HMGN2, BTG2, YIPF1, SYNCRIP, METTL1, TMEM41B, GARRE1, TM2D3, ATP2A3, ZBTB17, RHEBL1, TTC4, CNN2, YPEL2, FTL, UCP1, C12orf76, RALGDS, PTPDC1, MYT1, ATF7IP2, DCUN1D3, SLC38A10, TOB1, HYOU1, TARS1, VEGFA, LGALS1, FYN, RNF103, MXD4, ASPH, SLC1A4, LGMN, NUDT16L1, RNF125, ZFAND2A, NUCB1, TNRC6B, TRABD, CDKN2C, MICB, YARS2, IL7R, BMP4, HSPD1, SH3TC1, NPRL3, MIX23, POLR3H, TUBB3, LDLR, MRPS6, FAM133B, RWDD1, NOLC1, SETX, INAFM1, CRIP2, RAC2, ANKRA2, CCT6A, VIM, LRRC14, GTF3C2, PCBD1, BAMBI, PMM2, RBM17, SLC45A3, TRIM26, RHBDD2, ABT1, PPP1R10, WDR36, RNF38, HMGN4, PIGA, CLCN6, SPRY1, MC1R, KLHL12, MSH6, DDX46, DNAJB6, UBC, SCML1, SPSB3, UBE2H, VEZT, BYSL, PELP1, ZNF410, FKBP4, TNFAIP1, VLDLR, PRDM13, CYP26A1, VAMP4, METTL13, MORF4L2, LRRC47, PUS1, SKA1, GEMIN6, ZBTB14, WAC, SURF6, DBNDD2, SESN2, B4GALT5, ATOSA, ANKRD11, GTF3C3, DNASE2, PTGER4, JUND, CBLB, XYLT2, CHRNA5, CDKN1B, DNAJA1, CHAC1, GOLGA3, TM6SF1, YDJC, SERPINE2, ZBTB43, ZNF548, MZB1, ELAC2, TSEN15, SIX6, METTL16, SLC38A2, PRPF4, CHRNA3, ASNS, RAB23, NKRF, MYB, ACADVL, TENT5A, ARID4B, ASB13, ISOC1, CBS, TNFRSF21, FASTKD4, TSPYL4, UBASH3B, DYRK1A, ZNF286A, PNCK, TMEM71, USP44, CYLD, DUSP1, SLC3A2, TICRR, FBRSL1, RNF168, SLC7A1, CLK1, POLRMT, ABCB10, MT2A, EPG5, MBOAT7, GPATCH2, TRIM28, NECAP2, LAMP3, POLR1C, JAM3, TSKU, BBX, RBM12, PPP2CB, TTLL3, SLF2, ETV5, LTA, SUGT1, ETNK1, NPAS4, FAM107B, PLAC8L1, POLR1B, ZBTB21, DORIP1, CHCHD10, UBB, GPAT4, MYADM, CDKN3, LFNG, ZNF616, GIMAP6, CACYBP, CREBRF, TYSND1, ATXN2L, CLIC4, DOLK, BTG1, RCC1, TRIM8, SUPT5H, HSP90AB1, EP400, SHQ1, USPL1, TSC22D3, SRSF2, MATR3, BEX4, ABCE1, SOCS2, YARS1, LPCAT1, SLC25A19, SMIM14, OTULIN, SON, FERMT2, SLC2A3, ZSWIM8, HEATR6, RRP1B, FERMT3, STX1A, TYW2, METTL3, MYC, FBXL20, HLA-A, TRIM33, CLIP4, SSH3, ZNF365, TRIB3, FICD, BRPF3, UBR4, TCEAL9, HSPA4, CNTRL, SLC31A2, UBL4A, CCNC, BEST1, ATXN7L2, ZNF436, P2RY8, ADM5, RBM4B, NDST3, FNIP1, RSL24D1, CCR7, EIF4A3, HSD17B11, FCGRT, MBNL1, FOS, MCRIP2, PAK1IP1, ID2, MT1H, FHL2, THAP11, PELI1, USP30, MOK, TXLNA, RASD1, MOB3A, ZC3HAV1, NUP35, OSGEPL1, ANKRD37, SPTY2D1, STC2, ERCC6L2, CPEB3, DHFR2, PNP, MSX1, IER5, CCDC12, CGN, APBA3, CHST12, ACTG2, CRLF3, MDK

Column: pone.0068415.s022.xls-HMDM-Table_S9_Overlap_of_our_findings_with_HMDMs_with_Cousins_et_al_2003_dataset
Caption: Figure S13, **Table S9**  Overlap of our findings with Cousins et al. 2003 dataset. (XLS)  Click here for additional data file
Genes (40): AZIN1, UBE2G2, RTL8C, FRAT2, TNFAIP8, ID1, TSC22D1, KCNAB1, EIF5, HNMT, PUS1, FOXO3, TREM1, GGA2, PLSCR1, EHD1, ZDHHC14, RACK1, ARHGEF18, SERINC1, CEBPD, SIDT2, SUMO3, SESN1, CD58, DSTN, IL13RA1, NAB2, HLX, PNMA2, TUT4, APRT, CRLF3, ABL1, REPIN1, ARHGEF3, NFKBIA, HLA-DPB1, SLC12A9, NCF1

Column: pone.0068415.s022.xls-Jurkat-Table_S9_Overlap_of_our_findings_with_Jurkat_cells_with_Cousins_et_al_2003_dataset
Caption: Figure S13, **Table S9**  Overlap of our findings with Cousins et al. 2003 dataset. (XLS)  Click here for additional data file
Genes (18): DYNC1LI2, OGT, HSPA4, ESS2, EIF5, PFKM, SLC7A1, ZCCHC8, PUS1, CRLF3, ZNF512B, FOXO3, DDX23, UBE2G2, ZFP36, MBNL2, DGCR2, ID1

Column: pone.0068415.s018.xlsx-Illumina_data-Unnamed_1
Caption: , **Table S5**  Normalized expression of SLC30A and SLC39A family members. (XLSX)  Click here for additional data file
Genes (11): SLC30A7, SLC39A8, SLC30A1, SLC30A3, SLC39A9, SLC39A6, SLC39A11, SLC39A1, SLC39A3, SLC39A14, SLC30A5

Column: pone.0068415.s018.xlsx-Affymetrix_data-Unnamed_74; pone.0068415.s018.xlsx-Affymetrix_data-Unnamed_75
Caption: , **Table S5**  Normalized expression of SLC30A and SLC39A family members. (XLSX)  Click here for additional data file
Genes (13): SLC30A3, SLC39A3, SLC30A9, SLC39A2, SLC39A9, SLC39A11, SLC30A7, SLC30A1, SLC39A10, SLC39A5, SLC39A8, SLC39A13, SLC30A8

Column: pone.0068415.s021.xlsx-MDDC-Table_S8_The_differentially_expressed_genes_in_MDDCs_after_10µg_ml_ZnO-1_exposure
Caption: Figure S10, **Table S8**  The differentially expressed genes in the Affymetrix study. (XLSX)  Click here for additional data file
Genes (6): MT1M, MT1A, MT2A, MT1G, ID1, MT1E

Column: pone.0068415.s021.xlsx-MDDC-Unnamed_16
Caption: Figure S10, **Table S8**  The differentially expressed genes in the Affymetrix study. (XLSX)  Click here for additional data file
Genes (5): MT1G, MT1E, MT1M, MT2A, MT1A

Column: pone.0068415.s021.xlsx-Jurkat-Table_S8_The_differentially_expressed_genes_in_Jurkat_cells_after_10µg_ml_ZnO-1_exposure
Caption: Figure S10, **Table S8**  The differentially expressed genes in the Affymetrix study. (XLSX)  Click here for additional data file
Genes (1323): NCOA5, WDR43, POLR3B, RAB3IL1, VPS37B, SAPCD2, ANKRD11, TLCD4, SLU7, IFIT1, RHOU, BANP, CNTRL, DNAJA1, POGK, C1orf54, ATF7IP2, ELAC2, BTN3A2, MTF1, TRMT10C, SLCO4A1, ZNF408, ATF5, PGM2, ZNF426, SH3BP2, DDIT3, UTP25, NUDC, PIK3AP1, PYM1, SCML1, MCL1, ETAA1, RAD1, GFM2, ATF3, E2F5, PARP11, PDCD11, ATPSCKMT, B3GALT6, MAP7D3, ZFYVE9, CSTA, RPS28, ZSCAN31, IER3, H1-4, LIAT1, TUBE1, PDCD4, HMMR, RRAGB, DCP1B, YARS1, INKA1, JMY, ANLN, SLC26A11, ZNF473, DDIT4, NAPEPLD, SHMT2, MAFB, RRS1, FXR1, NMNAT1, PPP1R18, LIN52, WT1, HSP90AA1, KIF18A, PUDP, CFAP210, DDX31, SLC35G1, RYBP, GTF3C2, RC3H1, PTPN7, SPON2, DPH2, ZNF83, GPRASP3, IL18BP, JAG2, CDC25C, IDI1, ATXN7L2, PIBF1, BCL11B, PSEN1, RHOBTB3, H1-3, AZI2, NUDT19, EIF4EBP1, ERO1B, METRNL, CRLF3, FANCB, CDC5L, MRPL17, ALAS1, TSEN2, SAMD8, TP53RK, MYC, MAP3K5, PIK3CA, CCDC51, NPL, FRMD4A, KLHL28, SWT1, CFAP96, RFESD, PEX5L, GRPEL2, MXD4, DIS3L, METTL3, HEATR6, LTV1, PACRGL, UBR2, DLAT, SPSB3, H1-2, GPANK1, SNAP23, ZSCAN26, SOCS2, FLRT1, GIPC2, KIAA0232, RIMKLA, SLC30A2, TLE3, ACBD3, RAB4A, MYLIP, KRCC1, GCC1, GEMIN6, RBM4B, SLC7A5, LTB, OMG, PUS7, DNAI4, DCAF1, MED12L, PLAUR, PPP1R15A, JUN, PRMT2IP, RAB12, SLC12A2, C2orf42, CCDC150, EIF4A1, NUCB1, BRIP1, JDP2, YARS2, HSPA6, PTCD3, ZNF136, TPD52L2, UBQLN2, GIMAP2, HRH1, HSDL1, ZMAT1, FUT8, UBL4A, CCDC15, WDR3, CHAC1, HMGCS1, SKIL, CASP7, CPEB3, HSPH1, SYNCRIP, MASTL, NLRC3, SLC1A4, SLC25A37, HAMP, MORF4L2, DISP2, DDX55, ZNF250, ADAM9, DHFR2, ZNF766, C10orf88, VPS39, ABHD15, RPS6KA5, VRK3, SERINC1, GOLPH3L, KRI1, TARS3, SACK1F, RAB39B, LIMD2, CD1A, EIF1AD, ACTG2, ZMAT5, GMEB1, LGALS8, FBXO8, NECAP2, AGL, FJX1, HSPD1, HEXD, ZNF251, OSBPL3, KCNRG, CCRL2, WDR37, MAFG, TRIM36, CD1C, MALSU1, ATXN7, METTL1, EEPD1, RFPL2, RSL24D1, NOL9, DBP, PPP1R10, PNO1, POU3F2, LMAN2L, BMI1, DDHD2, TIGD1, MTHFD2, FBXL5, SLC25A19, ENTR1, JAM3, GPRASP2, THNSL1, ERP27, BMAL1, C16orf54, KBTBD7, OSGIN2, SREBF2, CFAP43, ATP13A3, PLOD3, ANKRD37, NR2C2, CHRNA5, CEP120, ANAPC7, SLC35F5, FASTKD1, SELENOW, MSH3, TAF7, TRAF2, PTPN3, MOB3A, ANXA6, MTCL1, UCP2, ZNF789, FAM107B, GCM1, SAC3D1, CCDC181, USP44, SNX3, AMPD3, DNAJB1, GOLGB1, METTL13, AFG2B, HIPK1, CNKSR3, ZNF436, URB2, ZMAT3, STIP1, TRIM27, MAP6D1, TANK, SKA3, NIP7, GPATCH2, FOSB, ZKSCAN1, CAMKK2, DPY19L4, STING1, ZNF17, PATZ1, DSE, AKAP11, LGALS1, MYB, RAG1, YES1, CACYBP, FAM13A, ZNF267, HSPA4, ATF1, TNFAIP1, OTUD1, CABCOCO1, RETN, ITPRIP, CSRNP2, USPL1, SPRYD4, ARHGEF12, PUS1, BEND6, ING4, RPS3A, EPSTI1, FEM1A, GCNA, SLC43A1, TTC24, ATG5, TCTN1, PDP2, MYRFL, CWC22, ACRBP, LARP4, SLF2, SACK1D, CEP85, ARMCX3, METTL25, INSR, RELB, JPH1, HECA, CHCHD4, RNF125, H2AC11, HSD17B14, IRX3, BAG2, CCDC28A, PAK1IP1, RASGRP2, CDC42EP3, ARK2N, ZC2HC1A, BAG3, TMEM170B, CDK12, TMEM242, MANEAL, DUSP10, SART3, FASN, INSIG1, TNFRSF10B, SETD5, ESF1, GABARAPL1, NAA25, SPATS2L, MCU, LPCAT1, FBXO48, TRAF3IP3, KLHL12, ZFAND3, KCTD12, PIWIL4, TMEM186, TCFL5, EAPP, TRIM26, LRP12, NKRF, TMEM71, CAND2, ZNF644, SOX4, DBNDD1, CYP2R1, IL7R, DUS2, ZNF273, NPAT, SLC3A2, GRB10, MACO1, TRIP11, KLHL24, PHYH, IER5, RGS17, HPS6, PNPLA8, OSER1, CHTOP, AEBP1, ITPRIPL1, KLF2, HERPUD1, ARID4B, KDM3A, MBOAT7, HLA-E, SAMD13, SLA, MAP3K21, RSAD2, TFB2M, DORIP1, TCEAL9, ZBTB42, GGA1, HRK, UFSP1, ZNF410, CCS, FOXD3, SLAIN1, PPAT, TNFSF10, HOXD8, ZNF674, ZBTB34, ZNF180, NPAS4, ASPHD2, RPL37A, DEPDC4, FAT1, ZMIZ1, CGRRF1, MRPS26, PHF8, ZNF709, MOB2, PFKM, PWWP3A, GLRB, PMEPA1, ZNF92, TMEM81, ISG20, AKR1C3, PSMC3IP, SPNS3, ZNF548, DDX60, CBS, ZDHHC11, TENT5A, USP45, PMS2, POP1, CCDC86, KDM7A, KLF10, KDM5A, BMP4, DUSP6, TRIM13, RGS19, GOLGA3, ADCY1, COPS7A, ZMYND8, SURF6, TICRR, RAD18, RPS26, CEBPG, CARS1, SLC4A7, OTULIN, GCLM, SIRAL2, NANP, GBP1, MRPL18, TSC22D3, ZFAND2A, TPBG, NKIRAS1, NQO1, DUSP5, ALG14, SNRPA1, HVCN1, IFI16, ANXA3, BCL6, RSKR, ZNF189, ZBTB2, SC5D, C6orf52, ACTRT3, GADD45A, SH3BP5, UBE2H, TBL1X, GTF3C3, DEDD2, ULBP2, LRRC61, G2E3, MT3, GPBP1, IL23A, ZNF875, DDX20, SLC31A2, LYSMD2, TRIM8, CBY1, AMMECR1, NMT2, TMEM97, C19orf25, TNRC6C, CFAP53, TOMM40, C9, DYNC1LI2, NFKBID, KLF6, TSPYL2, SHQ1, UCP1, ZNF696, BCL10, FUT4, PPRC1, MLX, UTP20, ADIPOR2, GIMAP7, FNIP1, KLF7, NXT2, SOSTDC1, DYRK3, ZNF692, MT1G, SERTAD4, ZC3H8, RSRC2, TSEN15, HHEX, AMD1, RIOK1, CENPQ, FOXP1, CXCR3, MTMR9, RANGAP1, RAB20, ZBTB35, RNF19A, MAK16, RRP1B, ARRDC3, SERTAD1, CDKN3, KDM4A, PSAT1, BEX2, ST3GAL6, PCK2, BSDC1, ANKRA2, ZKSCAN4, AEN, INTS13, ARSK, KLHL42, CHRNA3, SIX6, PPP2CB, DOK2, ERRFI1, KDM6A, TAL1, STX5, HAGHL, PNRC1, SLC7A11, RNF31, GSPT1, HSPA1A, JAKMIP1, SLC25A51, PPID, AARS1, GEMIN5, AP4B1, MINAR1, MKI67, VANGL1, GCSH, EVI2A, PYROXD1, TMEM154, CTH, KANK4, BBC3, SPSB2, ZNF493, DNAJB9, ACTR5, HTR2B, RPL10, MACIR, P2RY8, HBP1, LRIF1, NUDT16L1, RNASEL, CEACAM21, SRRD, LZTS2, MYBBP1A, CHCHD10, GRK4, ABHD3, EEF2K, RPS16, NME3, N4BP2L1, DHX33, PAXIP1, POLG, TMEM177, POLR1G, PELI1, SPIN4, SLC61A1, TMEM65, CSRP1, PLOD1, C1orf174, UQCC4, RBPJ, P4HA1, POLR3E, PSMD5, SCAI, ZNF596, CLTRN, FBXO32, DNAJB14, FHL2, ZNF75D, ELOA, MT2A, IFIT5, WHRN, GPAT3, TRIM38, CDR2, YPEL5, SDE2, ANKRD13C, MAP4K5, VEGFA, MSTN, ROPN1L, KCNK1, CCDC127, BEND4, SERPINH1, BACH2, DYNLT2, PPM1H, TEX19, PRCC, F3, WDR75, NAT10, DNAAF5, LGALSL, PRR22, ZNF181, OPRL1, ZMYND19, TRIM71, CGN, GIMAP1, MXD1, EXO5, CIPC, HSPA13, CDKL3, IPO7, UBR3, FBXL6, C9orf85, PRR3, TUBA1A, LCP2, PNMA8A, ARRDC4, POLR1B, PLCXD2, ZNF324, ACTR3B, DAGLB, ZBTB26, KPTN, SESN3, ZNF791, POLRMT, YIPF1, TOE1, WDR6, PTPDC1, POPDC2, CXCR4, CACNA1H, FGFR3, CRYGS, GBP3, CSPG5, DNAAF2, CD1B, CLK3, FZD6, MED11, TMEM267, MYO1G, GNL3, MMACHC, BRWD3, DDX23, CLDN12, C12orf43, SLC30A1, BTG3, SLC40A1, OPTN, TNFRSF21, CDS1, ZBTB14, OTULINL, GCHFR, FRS2, CLU, CCN1, CDAN1, NFE2L2, PTGES3, PNLDC1, PI4K2A, IMP3, USP36, CCND3, JUND, VAMP8, RDH13, ERLIN1, ATOSA, GEMIN4, GTPBP4, MYT1, CEBPB, UBA7, MIA2, PALLD, SEC23IP, PTPN6, NPPC, CFAP70, RBAK, ZNF708, PPIL4, ALKBH2, KLHDC1, LIG4, AKAP1, B4GAT1, STK40, ZGLP1, RHOH, RHEBL1, NDST3, PAIP2, BBX, DNAJB6, SAMTOR, TIPARP, RHBDD2, FOXO3, PRPF4, DRG1, MYADM, DHODH, MAST3, PAN2, PDE12, SH2B3, ZBTB21, TPD52, NFKBIZ, ABCD4, TOP6BL, EOGT, ZNF490, TNNT1, WDR44, ZNF627, ABT1, TARS1, MSMO1, SLC39A10, SARS1, NSUN2, LCE1E, POLR1C, C21orf91, SYCE2, ECI1, TIMM21, ZNF613, EGR1, ZNF280D, TBPL1, NKX3-1, TLE1, GIMAP4, UBALD2, CUZD1, TAX1BP1, S100A10, SLFN11, ADRB2, GPR155, ALDH2, RBM11, HSPA4L, MED1, IRX5, CDC6, NIBAN1, COPA, TDRD6, FOS, USP7, CEBPE, GET1, ASTE1, ODF1, CD69, PPTC7, DHDH, CD2, UFL1, EFNB2, HEMK2, PHAF1, ZNF565, RRP15, S100P, FAM220A, ZNF100, TPP1, CHRNA9, STAT2, RALGDS, SRSF1, ZC3HAV1, CDKN1A, NPY, CLIC4, CD1D, PEX39, NR1D1, POLQ, PCBD1, RAG2, MYEF2, GPT2, COA7, ZNF275, FKBP4, PWWP2B, TM6SF1, TASOR2, TIFA, NKG7, RINL, EGR4, ZBED5, HCFC2, WDCP, MAFF, HSPE1, KATNAL2, FBRSL1, FAM43A, SMIM14, CNBP, LRFN4, TAF4, NOL11, SARAF, HK2, SAT1, ZNF16, NUS1, TSPYL4, ZNF845, BCAS2, PAIP2B, EIF5, NFE2L3, PM20D2, ZNF248, FBXL16, LDLRAD4, TP53INP1, CHD2, UBE2B, TNRC6B, LRRC14, MAP1LC3B, RGCC, NAA16, LDLR, SLC1A5, UTP15, CHST12, CHIC2, MARS1, USP31, DENND5A, TESMIN, ID1, SCN3A, RPL7L1, MBNL2, ISL2, ZNF212, NPTN, GIMAP5, PLGLB2, ZBTB43, DMGDH, CBX4, UXS1, CCNG2, SETX, MMP10, IL20RB, SAXO4, GRWD1, PROX1, NFKBIL1, SCYL2, DBR1, RPUSD2, NUDT9, RASAL3, FEN1, CYLD, PTRH2, SLC25A12, FBXL20, SPINK2, TSHZ1, SIX4, SKA1, ASS1, HSBP1L1, HEATR3, CAD, RHBDL1, FASTKD2, TJP2, ZNF197, GPR180, KIF21B, TBC1D10C, GPR17, FAM111B, SVIL, GALNT6, DDX47, SPRY2, TIMM44, SLC15A4, ABCE1, DEDD, FASTKD3, HBEGF, ZNF425, STK17A, HIVEP1, CD55, ANAPC4, CASP9, ATP2C1, CIBAR1, GSDME, DPY19L1, USP37, GKAP1, ZKSCAN5, MED31, MEPCE, GNG4, ZNF513, CNOT6L, KLHL25, TEX14, XBP1, MDK, RB1CC1, EFCAB7, ZKSCAN3, NOC3L, MCPH1, ENDOD1, ASNS, CHST14, SLC35B2, CHORDC1, CENPA, ATG14, CCNB1IP1, SLC7A1, GLCE, DNMBP, ZNF182, SLC38A2, DNHD1, HYCC2, BTBD10, EIF2AK3, PALS1, NANOS1, ARHGEF16, SPINDOC, PHRF1, CCDC117, DNAJB5, OSCP1, SCRIB, GLIPR1, RGS16, SOCS6, CIRSR, C17orf67, ODAD4, CEBPD, TSSC4, CDKN2C, H2BC5, RNF216, S1PR1, MOK, FERMT2, CHST2, MICB, UBE2O, TRIB3, ETV5, HYAL2, SPR, ARL4A, TRIM69, WDR17, HOXA13, STK17B, YIPF5, BYSL, IGLL1, TNFRSF8, DHX37, ACTR3C, MT1A, ZSWIM5, ENGASE, KIF26A, MSX1, UMPS, GJA3, FBXO15, FTH1, FAM209A, TRMT13, ZNF200, DUSP1, ADM5, ZSWIM6, CSRP2, LDHAL6B, BRIX1, HERC4, IWS1, FASTKD4, DDX51, ARG2, TIMM8A, GFOD2, EMC1, PHC3, PHF23, CCR7, ZBTB6, GZF1, SACS, ID2, TSR1, PDP1, SERPINE2, BACH1, RPS27A, AHCYL2, PGGHG, PARP8, LEO1, EFCAB14, MB21D2, SFSWAP, TM2D3, CELSR3, ZFYVE21, RORA, TMEM50B, ZBTB44, NUP35, PIK3CB, POU4F1, MTPAP, TMEM260, ANKZF1, RBM26, DNAJC27, DOLK, ZNF146, CD38, BRPF3, PLAC8L1, ID3, ANXA2, BRAP, TSEN54, PAX6, OGA, ARK2C, TYW2, SESN2, KNOP1, ZBTB16, UBR1, FAM149A, JMJD1C, RETREG3, RPL27A, PCDH9, BOD1, HIKESHI, THAP11, HSPA1B, PMAIP1, CAMKK1, GRHL1, EXOSC4, ZFP36, ZFP36L2, ARL5B, TADA1, CCDC71, USP30, BMP2K, WDR89, GSE1, SQOR, LRRC47, AHSA1, EVA1C, EPG5, NAA15, BEX4, RGS2, DTX1, GCC2, TMEM203, FAM53C, PDSS1, ZNF430, ZNF140, CCDC116, TSLIG3A, GMFB, SP5, NBR1, ATP13A1, TRIB2, SNRK, WDR36, BIRC3, LYRM7, ASMTL, CTSC, LY96, PSPH, MYCN, INTS2, PHGDH, CLEC2B, DUSP2, VPS18, ARL4C, TMEM131L, ZNF484, ETS2, ULBP1, SYCE3, ERCC6L, ENAH, COX20, SPEF1, PIK3R1, FLRT3, PNP, HOXD13, FLVCR1, TYSND1, PANK4, LRRC57, AGPAT5, GARRE1, TMEM41B, ITGA6, LMO4, C12orf76, GDF9, NHLH1, BCHE, DRC4, HSD17B11, STC2, PLXNC1, NOG, RPP25L, GADD45G, YIPF4, BTG1, VLDLR, BST2, ZNF622, BUD31, CYP26A1, PANK3, ZNF761, OLAH, MSH6, TESPA1, TFPI, MAP1S, SPRED2, ADD3, ASB13, SHC1, SLC25A32, SNIP1, PTGER4, ADAMTS1, ENTPD4, NOP16, CENPC, GPATCH4, YPEL2, TRAF3, MIMS1, TWNK, TMEM31, PLD6, TMF1, WDR74, PRKACB, NTNG2, IDNK, CREBRF, LCOR, ZMYM3, TBC1D16, H2BC12, PIK3C3, DRC2, KIZ, ZNF555, SCFD2, MATCAP2, ARHGAP20, NOP2, CPEB4, ZNF266, NCOA7, SUGT1

Column: pone.0068415.s021.xlsx-Jurkat-Unnamed_16
Caption: Figure S10, **Table S8**  The differentially expressed genes in the Affymetrix study. (XLSX)  Click here for additional data file
Genes (1334): HYCC2, EVI2A, NKG7, GCC1, ANKRD37, SNAP23, DHX33, RAB12, FJX1, MTF1, ANXA6, GPATCH4, POLR1B, DSE, SLC7A5, NFE2L3, BRPF3, PNRC1, KPTN, ZNF627, ZNF555, NANP, SC5D, ZSCAN31, NCOA7, CXCR4, AHCYL2, KLHL42, NMT2, PTCD3, MACIR, HEMK2, RNF125, ADAM9, CEP85, OSBPL3, LRRC61, FANCB, SPINDOC, OTUD1, CACNA1H, SLF2, FBXO32, ZNF789, PMAIP1, PPP2CB, TBC1D10C, NAPEPLD, ZNF250, ZFP36, CHCHD4, ZNF280D, RAB3IL1, YIPF4, MAP1S, MYT1, TJP2, TNFRSF10B, HCFC2, TXNIP, MDK, UBR1, TMEM97, HSPA13, SLC35G1, DYRK3, FUT4, TESMIN, FBXO15, RYBP, NCOA5, FBXO48, SEC23IP, ARG2, PROX1, UBE2H, GCNA, GCC2, HSDL1, ZNF613, TSEN54, ZNF92, DDX51, SLC35B2, YPEL2, NFKBID, ABHD3, DDIT3, CCDC181, ABT1, MRM1, BSDC1, STX10, TADA1, ZNF408, RNF31, BEX2, BCL6, ACTR3C, MYBBP1A, SLC30A2, OLFM2, PAX6, ZBTB2, THAP11, MOK, NTNG2, MT1A, C21orf91, ARRDC3, KIF26A, SNRPA1, NUP35, PWWP2B, SCO2, VEGFA, ZNF17, UQCC4, CFAP96, IL20RB, SPINK2, CUZD1, HAGHL, VAMP8, SLC1A5, USP36, STK17B, CCDC117, ISG20, HSP90AA1, SAMD13, HERC4, MAFF, ZNF596, RAG2, ATF1, ATXN7, NPPC, MBNL2, GCHFR, TCFL5, ANKRA2, NDST3, NUDT16L1, CD1A, CFAP43, FKBP4, SCAI, SPRED2, SARAF, SLC39A10, PLXNC1, SNX3, GEMIN5, DUSP2, UMPS, C2orf42, CCDC86, DOK2, PPRC1, BTBD10, ZNF436, ETAA1, ZMAT3, RHBDL1, ZNF791, ATF3, PLAC8L1, USP44, ZNF410, RASGRP2, GADD45A, DRC4, SH3BP5, CCNG2, GIPC2, FAM149A, JUND, HOXD8, KLHL28, PGM2, MSH3, COA7, CDK12, BRIX1, LEO1, STING1, KDM5A, MAFG, PI4K2A, SPEF1, RRP1B, ACTR3B, CSRNP2, LARP4, TM6SF1, DTX1, PALS1, AKR1C3, ZNF146, SLC61A1, KDM7A, CHIC2, CD2, DNAAF2, ZNF490, LRRC47, TMEM50B, ZMYND19, JPH1, OTULIN, SLC35F5, AFG2B, SCRIB, ZNF266, RBM15B, ATF5, ARHGAP20, NFKBIL1, BEX4, GLRB, NUCB1, SLA, DEDD, BBC3, ACRBP, PIGW, POLR3B, CDC25C, ATF7IP2, RGS19, AKAP1, CCNB1IP1, FEN1, RETREG3, PCDH9, POLG, MCL1, C1orf174, ZMAT1, NKIRAS1, ATP2B4, PFKM, RBM26, MRPL17, RFESD, DNAI4, AHSA1, ZBTB42, ATOSA, FBRSL1, TLE3, GCLM, TFPI, AEN, GPR180, CEACAM21, ELOA, ZKSCAN1, SETX, TOMM40, TBPL1, ABHD15, CNBP, ELAC2, RIMKLA, UBL4A, UCP1, RGS17, KLF2, CEBPD, EVA1C, ATP13A1, HSPB9, GLCE, NXT2, RPS27A, DNAJB5, SIX4, FASTKD1, ETS2, LZTS2, RPL10, PRMT2IP, SLC43A1, PTRH2, ARMCX3, GADD45G, ZSWIM5, PHYH, SLC25A51, GOLPH3L, UFSP1, PANK4, BCHE, SHC1, NPY, ZNF644, CLPTM1, METTL1, DNAJB14, GRHL1, ANKRD27, ATP13A3, TPP1, ROPN1L, KLF6, PCK2, ZNF430, SCFD2, TSSC4, CPEB4, RAD1, EEPD1, ZNF248, GIMAP5, ZNF140, COPA, FASTKD2, RPUSD2, ERP27, MATCAP2, DLAT, OPTN, IER5, IDNK, VLDLR, CCDC28A, DORIP1, PUS7, ZNF484, HOXD13, METRNL, NFKBIZ, GRWD1, DNHD1, ASS1, ZBTB14, GCSH, CXCR3, RAB39B, H2AC11, SUGT1, ACTG2, YARS2, UCP2, RGS16, JAKMIP1, OPRL1, URB2, RRS1, FBXL6, ESF1, TEX14, RDH13, NR2C2, NME3, CHORDC1, RFLNA, UTP15, PSAT1, RNF216, MB21D2, TNK2, SP5, STAT2, TRMT10C, BMI1, FOXD3, CDAN1, LCOR, CCDC150, MKI67, TOP6BL, HERPUD1, TRIB2, SESN2, C9, PRR22, TMEM267, HK2, USP37, DHX37, RSAD2, ZNF708, CLIC4, CIBAR1, PIWIL4, BCL11B, DDX55, ZMYND8, ASB13, CHRNA9, ZNF275, GKAP1, PHF23, ARK2C, HSPD1, SLC7A1, HSD17B11, ZNF181, NIP7, SAXO4, LDHAL6B, ID3, SPON2, CAMKK2, TNRC6C, EIF2AK3, SCML1, WDR44, DDHD2, IL18BP, CDK17, IDI1, DGAT2, ENDOD1, MTCL1, EIF4EBP1, BOD1, PUDP, CDC5L, WDR43, HSPA4L, LRIF1, CHD2, PHAF1, IER3, CLTRN, GIMAP4, CTSC, HLA-E, LYRM7, XBP1, MEPCE, TESPA1, MCPH1, P4HA1, KDM6A, CSRP1, C9orf85, PTGER4, ZNF473, RPS26, PYROXD1, SLC7A11, CBX4, WDR3, ARL4A, SRSF8, PM20D2, ASTE1, PSPH, IGLL1, RAD18, RPS6KA5, JUN, CHRNA5, TSC22D3, SYNCRIP, INKA1, EEF2K, POLQ, RBPJ, HSPA1B, RPP25L, DEPDC4, SHMT2, HHEX, BMP2K, MASTL, NUS1, ENAH, PGGHG, CSTA, PATZ1, EGR4, RPS3A, LGALS1, CCNQ, CHST12, NUDC, TIMM8A, SH2B3, AZI2, KBTBD7, ZBTB35, ARID4B, JAM3, SH3BP2, FBXO8, CARS1, GBP3, MED31, RAB20, WDR74, VPS18, DPH2, MCU, PMEPA1, GPR17, SWT1, CACYBP, TLE1, KDM4A, FLRT3, C17orf67, DNAJB1, DEDD2, CD1D, EPG5, SHQ1, SLC15A4, ZNF212, PNMA8A, WDR17, OSCP1, LIG4, BRAP, GFOD2, ASPHD2, JAG2, SLC30A1, TMEM177, DDX20, HBP1, CAD, UBA7, SURF6, KCTD12, POU4F1, INSR, WDR6, CTH, MLX, DHFR2, FAM209A, HIPK1, SPRYD4, GIMAP7, CBS, SPRY2, C10orf88, BST2, UTP25, SLC38A2, TOE1, CDC42EP3, SERPINH1, RNASEL, COPS7A, HBEGF, CCDC71, SMIM14, GTPBP4, TUBGCP5, NDC1, ADD3, PLGLB2, SLC40A1, NAT10, CSPG5, STK17A, SLC4A7, PDP2, ASMTL, CIPC, SLFN11, BUD31, FAM43A, TBC1D16, PNP, EXOSC4, EPOP, FOS, SIX6, RANGAP1, ERO1B, ITGA6, JMJD1C, NOL11, ZBED5, NOG, ETV5, BTG1, ZNF548, NPAT, METTL25, IFIT1, CENPC, OSGIN2, ZGLP1, ZNF692, ZNF493, PAK1IP1, EFCAB14, DBP, ZKSCAN4, HIKESHI, RSRC2, LRRC57, ZNF875, ENTPD4, DNAAF5, TTC24, SPR, LGALSL, CNOT6L, ARHGEF16, JDP2, TRAF3IP3, ECI1, INTS2, CD55, ARL4C, MED1, TSEN15, MYLIP, KDM3A, PTGES3, TARS1, TEX19, PDCD4, WDR89, TAF4, BRWD3, KIZ, PLOD3, ATPSCKMT, P2RY8, HSPA1A, FLRT1, TMCC3, FOXO3, FERMT2, GNG4, ULBP1, UBALD2, RRM2, SELENOW, INSIG1, ATG14, TRIB3, PIK3AP1, CHAC1, GOLGB1, PSMD5, RHOH, MINAR1, PYM1, TMEM260, CD1B, HYAL2, E2F5, ALDH2, H1-3, STK40, ZNF83, LYSMD2, MYCN, UBQLN2, LDLRAD4, YPEL5, CYP26A1, ZC3HAV1, PARP11, PDP1, BEND4, SLC1A4, ADCY1, BACH2, ZNF425, TICRR, STIP1, NMNAT1, HOXA13, BCAS2, TRIM27, LMAN2L, PSMC3IP, DDX60, SLC3A2, SPATS2L, ZNF197, SYCE3, ZNF251, NOL9, KLF7, BCL10, GAN, ERRFI1, MT1G, GALNT6, FASN, DBNDD1, NQO1, RSL24D1, MTPAP, TSLIG3A, KLF10, DMGDH, PRR3, PIK3R1, ADM5, ABCD4, KCNK1, GTF3C2, KLHL12, TP53INP1, ZC3H8, FBXL5, NAA16, TYW2, POGK, H1-4, DUS2, ZC2HC1A, BAG3, DNAJB9, FRS2, HMMR, SAT1, TSHZ1, TRIM8, TMEM31, EIF5, TMEM242, PIK3CB, RAG1, DNAJB6, TAX1BP1, ANKRD13C, AKAP11, B3GALT6, DUSP5, MXD4, CHCHD10, DCP1B, OLAH, MARCKS, SCYL2, GSE1, CIRSR, ZDHHC11, TMEM203, AGPAT5, TMEM65, ZNF200, HECA, TSEN2, CCDC116, MAP7D3, ANXA2, PTPDC1, CCDC51, TRIM69, POLR1G, CLU, PDE12, C12orf43, C19orf25, PACRGL, FUT8, SOCS2, SNRK, JMY, SOCS6, OGA, DPY19L1, TNFRSF21, ANAPC7, ARRDC4, CFAP53, PEX5L, TYSND1, ZBTB6, PAIP2B, IRX3, GBP1, FRMD4A, RPL27A, NPL, ZMAT5, ODF1, DUSP10, GET1, KLHL25, PPP1R15A, MMACHC, DYNC1LI2, DDX31, C6orf52, PNO1, SNIP1, ZNF182, ANAPC4, PSEN1, SESN3, TPD52, PPAT, TIPARP, DNMBP, DBR1, ZNF622, CCRL2, WDR36, FXR1, ARL5B, DDX23, ZFP36L2, FNIP1, USP45, CFAP70, ADRB2, ZNF136, PELI1, NLRC3, WDR37, DRG1, NFE2L2, LIAT1, HRK, GEMIN6, SACS, DHODH, AGL, KLHDC1, PPID, MT2A, GPR155, ERLIN1, ALKBH2, PCBD1, SACK1D, TNRC6B, KANK4, GRPEL2, RHOBTB3, PHRF1, DPY19L4, SREBF2, YARS1, PHF8, ZFAND2A, TNFAIP1, IMP3, PANK3, GPANK1, IL23A, ID2, SKA3, TRAF2, NR1D1, SPSB3, PARP8, DRC2, ANXA3, MACO1, IRX5, DAGLB, ZNF761, RBM4B, MRPL18, BAG2, CCN1, HSPA4, FBXL16, SVIL, ASF1B, USPL1, CAMKK1, ZNF696, ITPRIP, PRPF4, TUBE1, CCR7, ZNF324, PRKACB, OMG, TMEM41B, GTF3C3, MAP3K5, ALAS1, GMEB1, METTL13, MAP4K5, TRIM38, ZBTB43, MBOAT7, RINL, MSX1, ASNS, PLOD1, ZFAND3, CWC22, HEATR3, CASP9, CDR2, INTS13, CD69, ZNF267, CDKL3, FLVCR1, CABCOCO1, MT3, NKX3-1, IPO7, CFAP210, FAM53C, IFIT5, PLD6, GPRASP3, TAF7, LY96, UTP20, ZNF709, USP30, ZNF766, GJA3, OTULINL, MIMS1, TRIP11, PAIP2, BAHCC1, DUSP6, VPS37B, C1orf54, TMEM131L, PDSS1, RNF19A, PTPN3, RBM11, SIRAL2, MTMR9, NOP16, SPIN4, CASP7, RHOU, KNOP1, TSPYL2, EMC1, LMO4, MAP6D1, LDLR, TRIM36, H2BC5, RB1CC1, BTN3A2, FASTKD3, RFPL2, TNNT1, RBAK, SAMTOR, TCTN1, ZMYM3, DHDH, MED11, AEBP1, PDCD11, ZNF189, SLC25A12, NATD1, ABCE1, SQOR, NKRF, MYRFL, CYLD, SLC31A2, ZNF426, N4BP2L1, VANGL1, BACH1, PNPLA8, CREBRF, TRIM26, UBR2, FBXL20, SLC25A37, KIAA0232, TMEM154, STC2, ATP2C1, EFNB2, CD38, ZNF488, MYEF2, FZD6, GFM2, WT1, MOB2, YES1, BYSL, MYADM, SKA1, BANP, KLHL24, LCP2, TMEM71, NUDT19, SDE2, ZNF513, TRIM13, HSBP1L1, ANKZF1, MAFB, CDKN1A, ZBTB44, COX20, TAL1, CHTOP, DUSP14, SAMD8, THNSL1, LGALS8, RGS2, TMEM186, RHEBL1, ZBTB26, ZNF565, FAM13A, CELSR3, G2E3, BRIP1, DNAJA1, GRK4, PALLD, NECAP2, GDF9, MED12L, BTG3, GABARAPL1, AMMECR1, GOLGA3, TENT5A, ING4, DDX47, DCAF1, DUSP1, ZBTB34, CHRNA3, SLU7, ENTR1, DISP2, POP1, RC3H1, RGCC, MSH6, HPS6, BMAL1, MAST3, PIBF1, CBY1, TSPYL4, C16orf54, TDRD6, GSPT1, DIS3L, C12orf76, MTHFD2, TPD52L2, SERINC1, NIBAN1, EOGT, SLCO4A1, GEMIN4, NEFL, SCN3A, ANKRD11, CDKN2C, UXS1, GIMAP1, BMP4, PPIL4, MANEAL, POPDC2, NOC3L, TIFA, ZKSCAN5, TARS3, CGRRF1, S1PR1, HEXD, HMGCS1, MOB3A, CHST2, ENGASE, SLC25A32, ATXN7L2, ZNF180, PTPN6, GZF1, C19orf53, EFCAB7, CCDC15, RPL37A, ZNF16, CCS, ULBP2, ZFYVE21, SRRD, BBX, LRRC14, GRB10, FASTKD4, CEBPG, ZNF100, CSRP2, EPSTI1, HSPE1, TP53RK, ITPRIPL1, TUBA1A, SPNS3, TNFSF10, SKIL, CDKN3, SERTAD4, MYC, ADAMTS1, HEATR6, PHC3, S100A10, AP4B1, ZNF273, ZBTB16, SACK1F, ST3GAL6, HAMP, MRPS26, SLC26A11, GPATCH2, TM2D3, CENPQ, ZFYVE9, ADIPOR2, DOLK, SOX4, HIVEP1, CNTRL, KCNRG, RPL7L1, AMD1, PTPN7, NCOR2, PRCC, EIF4A1, MMP10, PHGDH, PIK3CA, RBM8A, PMS2, MIA2, HRH1, PPM1H, NHLH1, LRFN4, NAA15, SLC25A19, IWS1, SOSTDC1, SART3, CRLF3, ACTR5, ALG14, ZNF75D, CEP120, CENPA, NOP2, FHL2, MSMO1, CLEC2B, HTR2B, TMEM170B, FOXP1, POLR1C, GLIPR1, NANOS1, ZBTB21, NPTN, CAND2, RPS28, LPCAT1, SERTAD1, ID1, GPT2, METTL3, CD1C, STX5, LCE1E, KIF21B, TMEM81, POLRMT, MAK16, PNLDC1, PAGR1, NAA25, KIF18A, H1-2, HVCN1, WHRN, CCND3, USP31, RRAGB, PAN2, WDCP, PPP1R10, ZNF845, HSPH1, CHST14, FAT1, NSUN2, DDIT4, YIPF5, HSPA6, TSR1, DYNLT2, GIMAP2, PPP1R18, KRI1, PAXIP1, ARK2N, FOSB, FAM111B, ISL2, MYB, SPSB2, GMFB, TRAF3, KATNAL2, TUBB3, IFI16, ZKSCAN3, NBR1, VPS39, GSDME, GARRE1, TPBG, ARHGEF12, RHBDD2, ZSWIM6, RIOK1, CEBPE, AMPD3, S100P, CLDN12, PEX39, NPAS4, SRSF1, PLCXD2, CLK3, TANK, CDC6, LTB, RALGDS, TBL1X, DNAJC27, ERCC6L, RAB4A, F3, MICB, EXO5, DENND5A, IL7R, MORF4L2, TMF1, LIMD2, RRP15, WDR75, UBE2O, LTV1, OSER1, H2BC12, HSD17B14, UBR3, SAC3D1, ZNF674, NUDT9, TCEAL9, CYP2R1, TIMM21, LIN52, CDS1, FGFR3, FAM107B, ARSK, PUS1, SETD5, MALSU1, TASOR2, TIGD1, CEBPB, GNL3, CGN, SLC12A2, EGR1, UBE2B, CCDC127, EAPP, GGA1, UFL1, ANLN, ZMIZ1, TNFRSF8, BIRC3, POU3F2, KRCC1, PLAUR, CRYGS, AARS1, FTH1, SERPINE2, TRIM71, ACBD3, MYO1G, CPEB3, TRMT13, CNKSR3, FEM1A, TFB2M, PIK3C3, SAPCD2, PPTC7, RORA, LRP12, GPRASP2, MAP1LC3B, BEND6, TLCD4, EIF1AD, SLAIN1, USP7, SYCE2, MSTN, GCM1
